Paper: PMC6249307
Source: Rummagene, which extracts columns of genes from supplementary tables. Genes are given as human symbols even where the study used another organism, and not in the table's order.

Column: 41467_2018_7334_MOESM3_ESM.xlsx-Relative_to_ALL_vehicle-Gene_name; 41467_2018_7334_MOESM4_ESM.xlsx-Sheet1-Gene_name
Caption: studies were limited to larger and more quickly resectable flank tumors30. Phosphoproteomic analysis identified 2**1**  Supplementary Data 1
Genes (123): CGNL1 RPL10A PRKCA MAPK7 EEF1A1 SHB H4C1 PEAK1 YES1 SDCBP PXN KCTD12 FHL1 PTPRA EPHA3 TPM1 MAPK3 CTTN VCL MPZL1 CBL DYRK4 PLPBP ARHGAP12 ANXA5 MAGI1 HSP90AB1 GAB1 INPP5D CTNNA1 CDK1 EPHB2 MAPK1 PKM PTPN11 HIPK3 CALM1 VIM HSPE1 G6PD NCK1 H2BC11 TNS2 SH3PXD2A PRAG1 SLC38A2 CILK1 PIK3R2 PGAM1 LDHA SLC25A4 KIAA1217 VTA1 MAPK14 TNK2 MYH8 RPLP0 TLN2 FLNA EPHA2 TLN1 DYRK1A FNBP1L ANXA1 FYN EGFR ACTR3 CKM CAP1 HIPK2 CRKL ELMO2 GSK3B DPYSL2 PLCG1 PIK3R1 CLTC TYK2 ABL1 SAMD5 HBA1 PDGFRA ACTB TUBA1C RPS27 CRIP1 ACP1 PRP4K MAGI2 LYN ARHGAP35 DDR1 RASA3 INPPL1 ESYT2 NEDD9 SIRPA RPS10 SET ANXA2 ENO1 WASL PTK2 SEPTIN7 EPHB3 H2BC12 MAPK9 EFS NAXD PTPRZ1 LAPTM4B LAPTM4A TTN PGK1 AFAP1L2 SHC1 DCTN3 GDI2 CHN1 BCAR1 CASKIN2 PSMA2 ACTN1

Column: 41467_2018_7334_MOESM3_ESM.xlsx-Sheet1-Gene_name
Caption: studies were limited to larger and more quickly resectable flank tumors30. Phosphoproteomic analysis identified 2**1**  Supplementary Data 1
Genes (122): PXN CKM FYN PDGFRA CILK1 VTA1 PRAG1 MPZL1 ACTR3 DPYSL2 PLPBP SET KCTD12 INPP5D AFAP1L2 SHB VCL NCK1 ESYT2 MAPK9 EPHB3 EEF1A1 CRKL ANXA1 GSK3B PSMA2 LDHA CTNNA1 LAPTM4A RPS27 TNS2 EPHB2 CHN1 HBA1 TNK2 ACP1 SH3PXD2A TPM1 KIAA1217 MYH8 HSPE1 RPL10A PEAK1 PIK3R1 TTN PTK2 ELMO2 TLN2 ENO1 NAXD PKM FHL1 GDI2 H2BC12 SLC25A4 LAPTM4B PGAM1 RASA3 EFS CALM1 DDR1 ACTN1 CDK1 ARHGAP12 YES1 HIPK3 MAPK1 ARHGAP35 ANXA5 FNBP1L PRP4K G6PD RPS10 BCAR1 VIM H4C1 PIK3R2 SLC38A2 H2BC11 SIRPA FLNA CAP1 NEDD9 ANXA2 EPHA2 WASL SHC1 EGFR MAGI1 ACTB PGK1 CGNL1 PTPRZ1 HSP90AB1 LYN CLTC SDCBP ABL1 TYK2 PTPRA PRKCA MAPK14 RPLP0 DYRK4 CBL DYRK1A HIPK2 TUBA1C MAPK7 DCTN3 SAMD5 TLN1 CRIP1 INPPL1 CASKIN2 MAGI2 MAPK3 PLCG1 EPHA3 GAB1 CTTN PTPN11
